Source: Rummagene, which extracts columns of genes from supplementary tables. Genes are given as human symbols even where the study used another organism, and not in the table's order.

Genes (77): NLRP6 KRT2 KRT9 MYO1C ITPR1 GP1BA C2CD2L KRT17 MYH10 KDM1A HSPD1 MBP FGA SAP130 PROX1 C1QB RPS5 HBB CLTC CARD9 DDX10 SUPT6H DNAJC4 NPM1 MYH14 PRDM5 WRN FN1 FGB DBN1 HSP90AA1 RNF40 HSPA8 TKT GFAP KRT16 MYH9 KRT1 NES PKM ANP32B COL6A3 PLEC NEFM BOD1L1 HSPA9 ACTBL2 ALB KRT3 YWHAZ GSN VIM KRT10 KRT14 FGG SLC25A5 PLEKHS1 XRCC6 FCGBP ANK1 MAP2K4 CLU KRT5 TRIM21 C1QC NEFL SPTA1 ATP6V0C H4C1 SCAND3 HRNR SPTB SPTAN1 TUBA4A INA GAPDH EEF2
Column: jci-134-177384-s189.xlsx-NU02545-T_Gene_names

Genes (99): SPTAN1 PKM BOD1L1 KRT17 TUBB4A MFNG XRCC6 CKB H4C1 HNRNPU KRT3 MYH14 PLP1 HSPD1 FGG RNF40 PLEC HBB DDX10 NLRP6 SPTA1 TKT GFAP KRT1 FCGBP TUBB3 CLU HRNR ITIH1 C3 COL4A2 TRIM21 TUBB TUBB6 HSPA8 C1QC KRT2 SLC25A5 HSP90AA1 GSN HPX EEF2 SCAND3 WRN KRT10 PLEKHS1 VIM SPTB NEFM FGB MBP ANP32B NES ATP6V0C RPS5 DBN1 DPYSL2 SPTBN1 FN1 NPM1 ITPR1 NEFL TNR PROX1 PRDM5 C1QB GAPDH MYH9 TUBB2A INA CNP AFM KRT14 YWHAZ IDE FGA SAP130 VCAN TUBB2B DNAJC4 KRT5 ALB SUPT6H MYO1C ACTBL2 CLTC KRT16 MYH10 MAP2K4 GP1BA HSPA9 C2CD2L KDM1A COL6A3 ITIH2 CARD9 ANK1 TUBA4A KRT9
Column: jci-134-177384-s189.xlsx-NU02569-T_Gene_names

Genes (75): MYH11 A2M FLNC C1QB KRT9 NHS SPTBN1 CALML5 ALB KRT10 MYH14 DSP EPB41 GSN SPTA1 PLEC VIM KRT2 DBN1 SBSN COL6A3 C1QC FGA CTNNAL1 NES KRT5 KRT17 MYH9 HBB FN1 PLEKHS1 GAPDH DCD ACTN4 MYO1C KRT1 HRNR FLG2 MYH10 FGG CDSN CCHCR1 SYNM JUP SPATA7 COL18A1 FLNA H4C1 PIP VCAN FAM184B LRTM3 SPTB ANK1 LIMA1 GFAP PPP1R9B HBA2 SPTAN1 CSTA CAT HPX ACTN1 KRT16 CLTC HBA1 SERPINB12 DYNC1H1 FGB DSG1 COL1A2 MYO18A MYO5A KRT14 SLC4A1
Column: jci-134-177384-s189.xlsx-NU02569-T_Gene_names_1; jci-134-177384-s189.xlsx-NU02594-T_Gene_names

Genes (793): CD109 VNN1 CA2 ACAT2 COPG1 DPYSL3 CFH GRHPR QSOX1 PLOD3 CFI RAB1B COLEC11 C8B MASP2 PCYOX1 RPS9 SKIC8 CAD GALE DNAJA1 S100A6 GPX3 SEPTIN7 COPB1 IGLL1 HYOU1 HNRNPC F9 PGK1 MYG1 RPS15A EARS2 CTSA HIC2 COL4A2 VBP1 HSPH1 ATP5F1B CHL1 HSPA5 RPL12 RPL14 RAB14 XRCC5 AGRN RPL15 SF3B1 USP7 TPM3 TOR4A AKR7A2 DSG2 DNAJC3 LRIG3 SEPTIN11 PARK7 CBR1 HSPA4 RPS3A TNC AGT SERPINA5 MCM2 RPL11 LPA CD5L FASN RANGAP1 XRCC6 WDR1 SEPTIN9 NUTF2 A1BG C1R ORM1 EIF3D ACOT7 CLIC4 CAP1 ATP6AP1 CNDP2 SCFD1 OAF ALDH16A1 PLOD2 P4HA1 FETUB EIF3A PPIA PSMD12 CD14 RPS24 APOD UGDH SDF2L1 EFEMP1 CAPNS1 NRP1 MASP1 SERPINA1 CDK5RAP2 IMPDH2 LYZ DRG1 RPL22 RPS18 SERPIND1 SEC22B PCBP2 MINPP1 CLU DNPH1 SERPINH1 C8G APOA4 SRM RUVBL1 NQO1 MAP1B CARM1 PLAT LAMTOR4 C2 HTRA1 ALDOB PSME1 SPARC PRDX1 F5 FCGBP APOB PFN1 ORM2 BUB3 COPZ1 TUBB6 PSMD13 PLXDC2 CALR ABCE1 RPL13A XPO5 GLO1 NUCB1 EFTUD2 UCHL1 DDX39B RPS4X ITM2B RCC1 COL1A2 SCG2 COL14A1 COL18A1 INHBC PLEC HS3ST1 EEF1G RPL10A GET3 ACTR2 YWHAE PSMA5 PSAP SEMA3A TLN1 SARS1 ITPA RECQL NACA PCOLCE EIF3L ADAMTSL4 ITIH2 SH3GL1 QDPR SF3B3 EIF3E IGFBP2 THBS4 SRRM1 VPS29 HSPG2 UBA2 GRWD1 PAFAH1B1 SERPINE2 PFKM RPL4 CETP PRMT1 PRPF8 HNRNPU NCAM1 POSTN NEU1 GSTP1 LAMA5 PDXK RPS20 C1QA VASN SMS POR PON1 C4BPA EEF1B2 FIS1 CCT7 FARSB PSMD2 GARS1 NOTCH3 UXS1 LUM RBBP4 NID1 PDIA4 XPO1 IGFBPL1 ADSL COLGALT1 PRDX2 SEC13 PSMC1 AMBP PFN2 PSME2 ATP6AP2 P3H1 APOH NAMPT EIF2B1 GDI2 PSMC3 VTN SHBG HP TGFBI LYPLA2 RPS12 CUL4A ARPC2 ARPC1B RPS25 HS6ST2 RNASE4 PSMD11 ACTR3 SGTA RPS2 SDF2 SERPINA3 PI16 CCT4 NOP58 PSMD3 KHSRP CTSF F2 RPS11 PRP4K IGFBP5 THBS2 ATP6V1A RPLP2 PSIP1 SYNCRIP VIM BDH2 CARS1 HRG ARF5 RPL6 FGG CLSTN1 LGALS3 CPXM1 PHGDH MARS1 F13B ITIH4 EIF4A3 CTBS PIGR PPA1 HAT1 PSMC5 SHMT2 EEF2 SAE1 DNAJB11 COL1A1 EXOSC4 MAT2B EMILIN1 RAB7A AGO3 EXOSC9 HSPA6 FGA FCGR3A TXN PEPD RAP1GDS1 EIF6 DBH MICAL2 RPS6 RARS1 ERH B2M PLOD1 PDIA3 SELENOF PRPF19 SNRPD3 EIF3F AHSG PROC G6PD CKB GLUL LTBP4 VAT1 FAM20C CAND1 NPEPPS BTF3 TAGLN2 PPP1R7 FLNC NOP2 ILF2 PRKAR2A RPS16 HINT1 BCHE TUBB FUCA2 TIMP3 A2M HNRNPK HSP90B1 SERPINC1 GCN1 PAFAH1B2 RPS5 C3 RPS19 GC AARS1 EIF3M RPL9 APOC3 CAPZB HBB NCKAP1 PSMD7 RPL21 NARS1 GMPS PPT1 DDX17 CARD9 DDX5 HSP90AB1 PABPC1 COPA TNXB NCBP1 CFB MTA2 PCBP1 AFM SAR1A P4HA2 DNM1L RAN TUBB3 APOE C1RL KPNA4 TUFM CFHR5 LDHB ARGFX ATXN10 MTAP RPS15 HNRNPR ATIC PLG LGALS3BP JCHAIN PCSK9 CS OXSR1 HSPA8 PCNA CP TPT1 CCN3 DDX6 IARS1 C1S BTD APOC4 RPL7 RNF123 GP1BA P4HB DKC1 PSAT1 GLRX3 YWHAG VCP ITIH1 DSTN CACNA2D4 ASS1 LAMC1 THBS1 PFKP SERPINA4 ANGPTL4 RPL5 PYGB DERA PSME3 SNRPD1 C1QBP RPL13 RPL18 ZPR1 SNED1 LRP1 IPO7 LGALS1 HPR PSMC2 EIF3H IL1RAP HNRNPD PLTP SNRPD2 CBR3 ACTN1 LARS1 ASNS YWHAZ NUDT21 HSPD1 SPOCK1 F12 APMAP RPS7 TPP2 SF3B6 TRIM28 CPB2 CDH5 CLIC1 NIP7 MAN1A1 EXOSC2 ANGPTL1 COL12A1 CAPG LTBP2 RPL27 CORO1C PRDX5 G3BP1 SNU13 CDC42 GSTO1 RPL7A NONO EIF4E APP SELENOP CKM EIF4A1 OGN SIL1 C5 HPX HSPB1 DDB1 APOF DARS1 C1QC FERMT2 C1QB CAPZA2 TNPO1 CPN2 NANS CTSC MDH2 DYNC1H1 RTCB VCAM1 YWHAQ TARS1 CA1 NIBAN2 PRKDC PRSS3 KLKB1 CAPZA1 PPP1CA TUBB2B PROS1 FCGR3B CCT6A ARF4 FBN2 WARS1 CUL4B FERMT3 LRRC59 ENO1 KPNB1 CCT3 FARSA ANGPTL2 PFDN6 ECPAS UFL1 TPI1 TKT TRAP1 CFL1 COLEC10 TUBB4B CCT8 DDX21 HBD LAMA4 EPRS1 GBA1 EIF2S1 RPLP1 APOM DKK3 UGGT1 SERPINA7 OLA1 FCN2 THBS3 USP5 PA2G4 MMP2 SERPINF1 UBA6 CTNNA1 PFKL FGB C9 UNC45A YWHAB LANCL2 SRPX FSCN1 NUP133 ALDH9A1 LAMB1 FBL RPS3 API5 IPO5 MYH9 NT5E ALDOA XPOT KARS1 SNRNP200 BZW1 YKT6 SNRPE F10 DCTN2 CRTAC1 CTSB RBP4 ADK PKM FKBP10 EIF3B PAICS CPN1 CCT2 PZP CSE1L C6 TCP1 RACK1 RCC2 COL6A3 MAPK1 AIMP2 ARPC3 TTLL12 PGLYRP2 FCHSD1 F11 GAPDH RPS8 APOA1 RPS13 ACLY BLVRA CLEC3B FKBP4 SRI RPL18A NAE1 IGFBP3 DHX9 APOC1 ARCN1 APCS FCN3 CAPN2 COPB2 SND1 VWF ETF1 GGH LAP3 BGN EEF1D TOR1B COL6A1 HEXB ATAD2 CCT5 SEPTIN2 GANAB BLVRB BMP1 PTBP1 PSMD6 ADH5 ISLR PTGDS FREM2 STC1 GSN ELOC RPS14 SBDS FN1 ADAMTS13 AIMP1 CNDP1 RTCA USO1 PDIA6 STRAP STIP1 PSMD14 USP14 PLEK RUVBL2 APOL1 APOA2 CLTC C4B LBP PFAS C7 KNG1 DHX15 EIF5B HSP90AA1 ACTR1B HNRNPDL HSPA9 LCAT S100A11 SFPQ PXDN GPLD1 H4C1 PON3 ITIH3 RPL28 PSMD5 RPS23 NAP1L1 SEC31A TG CFD VPS35 GRN MMRN2 F7 RPL30 CBX3 DPYSL2 EIF3K COPE PVR CRTAP TTR ATRN CTSD PROZ VARS1 MRI1 COL6A2 PAPSS1 HABP2 PRG4 CTPS1 SNX8 PRDX6 GART RHOA DYNC1LI1 C8A TF FLNA LMNA ACAA2 PGD CDH13 TSKU RPL8 PPP2R1A LIPG CHSY3 MYL6 MYH14 F13A1 PSMD8 ACTN4 C4A SERPINA10 UBA1 MBL2 APRT AHCY EIF3I SSB PFDN5 ACTR1A DDX1 AP3D1 DYNC2H1 TALDO1 FSTL1 ABCF1 KPNA2 LRG1 ERP44 SERPINF2 IPO9 RPA2 YARS1 PCDHGC3 AK1 PFDN4 RGN TXNL1 NAA15 OTUB1 RBBP7 QTRT1 LDHA IGFBP6 PSMD1 QARS1 NME1 RPL35A SERPING1 FBLN1 ESD NPTX2 SNRNP40 BAG6 CHD7 NOP56 NRXN3 HNRNPL COL9A3 MAT2A SERPINA6 IGFALS
Column: jci-134-177384-s190.xlsx-Conditioned_medium-Unnamed_0

Genes (807): APOB HNRNPAB AHCY IL1RAP COL14A1 SMS DSTN RPS20 NRP1 MAT2A F12 CAPZA2 CLIC4 SF3B3 SNRNP200 SKIC8 EIF3B RAN CTSD ALDH9A1 ESD BTF3 EIF6 HBD PLOD2 HINT1 METTL9 C1R SELENOP APOD LGALS3 C8G CCT2 DKK3 CDK5RAP2 C2 PFAS STIP1 THBS1 NAPA CHL1 APOA4 RPS24 NUTF2 SND1 APP SERPINA7 CPN1 QDPR COL6A1 EIF3E CCT6A VPS13A HSP90AB1 ARPC1B PABPC1 FARSA SSRP1 QARS1 ILF2 AFM ADK EIF3D PAFAH1B2 APOA2 C8A BPIFB1 HNRNPL LTBP1 TGFBI LTBP2 RECQL ITIH2 HECTD4 KPNA2 GSN PRKDC BCHE CRTAC1 UNC45A ARF5 CAP1 CNDP2 RPL8 VNN1 TCP1 RPS18 LAMC1 CLTC RPL21 SNU13 AK1 COPG1 RTCB CD5L MYG1 EFTUD2 RBP4 EPRS1 AHSG PRPF8 PAFAH1B1 LUM RPS15A CLIC1 EIF3F HSP90B1 EIF4A1 SYNCRIP VCAM1 C9 CBR1 KLKB1 SERPINA5 PSMD1 ACLY C4B GAPDH MYH9 PFN2 F13A1 ITIH4 NOTCH3 SNRPD1 SERPINA6 APRT GPC1 FBL GARS1 TRAP1 HBB RAP1GDS1 NOP58 EIF3I FETUB CCT4 PPIA CTSC SEC13 TAGLN2 PLAT MTA2 NOP2 SEPTIN11 RPS6 RBBP7 EIF3J FCGR3B SHMT2 PGLYRP2 SEC31A MMP2 UGDH PRDX5 DHX15 PCNA G6PD RPS13 MARS1 RPL4 MAPK1 FN1 PPP1CA CLEC3B PSMA5 EEF1B2 PSME3 NCAM1 NHSL1 FGB DST TIMP3 RCC2 TUBB4B USP5 CKB XRCC6 NUCB1 TNXB AGT PYGB NID1 EXOSC4 SPARC C1QBP RPL11 DDX1 PDIA4 SAA1 CTNNA1 PEPD EMILIN1 FLNC HPX PSME2 FREM2 C3 C5 CFHR5 COL6A2 SNRPA1 GSTP1 SSB CCT5 EIF3L SNRPD2 ERH UBA1 AGRN VCP SNX8 EIF3H IGFBP6 PLOD3 MBL2 ALDOC HRG C7 ARPC2 GDI2 QSOX1 PSAT1 RPL9 XRCC5 GBA1 TUBB6 TNPO3 USP14 PFN1 PSMC2 LRP1 CAPNS1 RPL30 EEF1D LGALS1 PHGDH CPN2 FCN2 TOR1B EIF4E GLO1 TUBB PLG NIBAN2 TALDO1 VTN F2 RNF123 CETP SEPTIN9 B2M RPLP1 FCGBP CFL1 F10 PCYOX1 NAP1L1 COL1A2 IGFALS MINPP1 PROZ RPL28 TUFM EIF2B1 RPS9 SNRNP40 THBS4 BLVRB TSKU ATP5F1B PGK1 NMT1 FCN3 MRI1 ANGPTL1 ACTR2 COL9A3 LAP3 YARS1 ARGFX SAE1 DNAJB11 IPO7 PGD CPB2 C1S SERPINF2 DCTN2 RPL27 TXN ACTR1B LRIG3 PSMD7 SERPIND1 LIPG ACTN1 EXTL2 HYOU1 PPP1R7 BMP1 CFD GP1BA RBBP4 F13B SERPING1 AGO3 YWHAB VPS35 ARF4 HP1BP3 EIF4A3 PPT1 USO1 NARS1 COL1A1 PROS1 GRHPR GLRX3 F9 RPS8 PSMC1 LANCL2 GPLD1 ABCF1 P4HB ELOC YWHAE TRIM28 RPA2 COL18A1 SBDS ITM2B APOL1 THBS2 HNRNPD SNRPD3 P4HA2 SEPTIN2 NEU1 IGLL1 COLGALT1 MYH14 LARS1 CNDP1 JCHAIN ANGPTL2 PRDX2 SCG2 CTSB YWHAG MASP2 PRP4K CLU PON1 LAMB1 HABP2 YWHAZ PLXDC2 BZW1 DNAJC3 LMNA PARK7 TPP2 PRDX1 PRPF19 UXS1 DARS1 ZNF766 CDH13 PXDN PSME1 SERPINA10 SDF2 RPL7 FGA B4GAT1 CARD9 SUGP1 RPS7 RAB1B KARS1 DYNC1H1 CLSTN1 CP CACNA2D4 ANGPTL4 DDB1 VBP1 GART TTR PFKP BAG6 CD109 LAMA4 ACTR1A LDHA APOA1 ERP44 YKT6 OXSR1 BUB3 HTRA1 DDX21 SARS1 IPO5 NIP7 HS6ST2 C4BPA NAA15 VASN UCHL1 WARS1 MAT2B OTUB1 INHBC DNM1L DNAJA1 HEXB PRMT5 RPL13A PCBP1 POR ENO1 SERPINA4 HPR COPA MYL6 NUCLEOLIN C6 COL12A1 P4HA1 HNRNPR CKM F11 EEF1G FERMT2 LTBP4 COPE DDX17 USP7 PFDN4 FLNA CCN3 RPL35A EIF3M CTSF NPTX2 PRMT1 FCGR3A CBR3 HSPA8 FARSB CALR PSMD2 PIGR PLTP PSMD12 PYGL SF3B6 PSMD3 SERPINA1 ATRN OLA1 RAB7A RPS16 FSTL1 PCSK9 EEF2 CFI RPL6 DDX39B ALDOB RPS19 ABCE1 SERPINH1 APOC4 IGFBP2 ACOT7 ITIH3 RHOA CSE1L ALDOA RPS14 XPO5 RPS5 LAMTOR4 SEPTIN7 SDF4 CAPG PDXK CHSY3 COL6A3 ADSL SH3GL1 SRRM1 APOM MMRN2 APOF TF CTSA CCNB2 NT5E PFDN5 MASP1 COPB1 MATR3 ETF1 HSPA5 GGH GET3 HS3ST1 ZPR1 HSP90AA1 VWF PA2G4 DNPH1 PDIA3 FSCN1 IQGAP1 SGTA ATIC PFDN6 MTAP APLP2 ATP6AP1 RPL22 AEBP1 FBN2 RPS23 CTBS SIL1 BLVRA DPYSL2 IGFBPL1 HSPD1 PROC SF3B1 WDR1 PSMC3 TPI1 PFKL RTCA EIF3A PI16 RPS15 CARM1 UFL1 RPS12 TTLL12 RPL14 PSMC5 LCAT LYPLA2 IPO9 PAICS PRDX6 FERMT3 KNG1 PKM ACAT2 CUL4A IARS1 XPO1 PPA1 PZP C4A GPX3 DYNC1LI1 APOE ECPAS GMPS FKBP10 CHPF HSPA4 G3BP1 RCC1 SAR1A RNASE4 ORM2 VARS1 RPL15 CS HNRNPDL GLUL CAPN2 HNRNPK XPOT DKC1 SCFD1 TLN1 UGGT1 ACTN4 ATXN10 RGN TARS1 TUBB3 PSMD13 HSPB1 VAT1 APMAP PSMD11 COPB2 STC1 LRRC59 TPT1 EIF3K ACAA2 CARS1 SDF2L1 ALDH16A1 FASN MAN1A1 UBA2 DBH RANGAP1 LDHB ARCN1 RPL7A PLEC PSMD8 ITPA RPL13 PTGDS SNRPE RACK1 CFB EIF5B ASS1 CORO1C LGALS3BP HSPH1 SFPQ LRG1 RPS25 FKBP4 EXOSC2 ATP6AP2 CA1 NOP56 HSPA9 RARS1 NRXN3 NPEPPS F5 CAPZA1 MDH2 ITIH6 S100A6 AMBP RUVBL1 DPYSL3 COLEC11 AP3D1 APOC3 PPP2R1A PFKM CTPS1 HSPG2 FAM20C ITIH1 DERA RPL18 OAF TNC RPS3A ATP6V1A LPA HAT1 EFEMP1 ORM1 RAB14 BTD STRAP THBS3 ADH5 RPS4X H4C1 PRKAR2A CEP126 FIS1 VIM NONO PSAP APCS HP CAND1 IGFBP5 API5 C1QB MAP1B SRM CDH2 PRSS3 GC RUVBL2 GRN ADAMTSL4 ISLR SPOCK1 ATAD2 CD14 FGG AIMP1 NANS PSIP1 PLOD1 COL4A2 COPZ1 DSG2 PRG4 RPL18A PON3 A2M KPNB1 NCKAP1 DDX6 IMPDH2 AARS1 PDIA6 ADAMTS13 CRTAP TKT TNPO1 SNED1 RPS11 RPL10A PSMD6 A1BG EIF2S1 ARPC3 ACTR3 CFH SRPX AIMP2 CDC42 PTBP1 CA2 POSTN SERPINC1 ASNS RPLP2 HNRNPC P3H1 FBLN1 CCT7 VPS29 CCT3 NQO1 IGFBP3 PCDHGC3 NUDT21 C1QC OGN RPS3 LBP APOC1 HSPA6 EXOSC9 F7 CDH5 NME1 TXNL1 CCT8 KHSRP SEMA3A DHX9 CAPZB GLIPR2 RPL5 PSMD14 NCBP1 S100A11 PCBP2 C1RL AKR7A2 GRWD1 RPL12 NACA SEC22B MZB1 YWHAQ GSTO1 SRI C8B AP2M1 FUCA2 KPNA4 MCM2 HNRNPU HMGB1 GLA SERPINA3 APOH DDX5 GANAB PCOLCE SHBG PVR HIC2 TUBB2B SERPINE2 C1QA RPS2 NAMPT TPM3 SERPINF1 PSMD5
Column: jci-134-177384-s190.xlsx-Conditioned_medium-Unnamed_5

Genes (799): TXNL1 SGTA HP CAPNS1 EIF4E TUBB3 PPP2R1A TNC ACTN1 RBBP7 SNU13 CFH CTSA SKIC8 CRTAP VTN C4B POR AHSG UFL1 ACTR3 MAP1B CALR SEC22B BTD DNPH1 KARS1 SF3B1 ERH CCT6A NAP1L1 CAPZA1 GART RPS3 QARS1 LAP3 PCBP2 YWHAB LAMA4 IGFBP2 LRG1 PSME1 GRN C1QB F10 AARS1 ADSL CTBS SNED1 APRT NCAM1 TUBB4B CRTAC1 RPL12 ACAT2 PON1 NANS EIF3A C1S AGRN HIC2 NIP7 PDS5B MAT2A C8G NACA FGG RPL15 SCG2 BMP1 ANGPTL2 ILF2 MINPP1 ACTR1A GDI2 HSPA9 PCNA RAB7A DPYSL3 CCT3 FERMT2 COPB2 LPA TTLL12 F13A1 ARF4 CAPZA2 TMEM161A SERPINA3 GRHPR RPL7 RPS16 RPL21 CLEC3B GLUL EEF1B2 F12 DARS1 MASP1 MDH2 TPI1 CFB HNRNPDL GLA FKBP10 COPS4 S100A11 CETP CAP1 RUVBL2 RPL13A FSTL1 TUBB OTUB1 KPNB1 COLGALT1 PPP1CA C3 PVR RARS1 RPS13 MTA2 LTBP1 CD5L ITIH4 SEC31A RPS2 RHOA PRSS3 TAGLN2 CDH5 DDX1 ADK CS APCS HSPA6 FASN PLG APOE COL4A2 DCTN2 APOC1 NPEPPS RPL18 SERPIND1 RAB14 CLIC1 TRAP1 RAN CARM1 RPS23 USP14 RUVBL1 YWHAQ NUDT21 RPL4 MST1R ECPAS GLRX3 UBA2 IGFBP5 EIF3K FKBP4 NEU1 APOD ATP6AP2 HBD HSPH1 COL12A1 EIF4A3 APOB SNRPD2 PXDN MCM2 SNRNP200 ETF1 BUB3 P3H1 LAMTOR4 UBA1 PGK1 PDIA4 COL14A1 S100A6 SERPINH1 CPN2 PAFAH1B2 RPL6 TUBB6 PFN1 VBP1 PLEC COL6A3 F9 PSMD13 PSMD8 SMS RPL13 THBS2 LAMB1 CAPG FETUB UGGT1 HNRNPC C1QA LYPLA2 IQGAP1 PLTP KNG1 GC ADAMTSL4 PROZ UXS1 FERMT3 TNPO1 DDX6 HNRNPD MBL2 PAICS IGLL1 F11 PCYOX1 PLOD3 ATP6AP1 LRIG3 MASP2 XPOT RPL10A WDR77 F5 IPO5 TF ARPC2 CLTC RPS24 CTSB CAPN2 PLXDC2 ABCE1 NCBP1 RACK1 HSPA5 VCAM1 ITPA CDC42 APOA4 C4A ATIC CFD AMBP HSP90AB1 GPX3 GALE EIF3H TPP2 HNRNPU PFN2 BCHE ARCN1 SERPINC1 GARS1 CKB ABCF1 DHX15 RTCA HBB PSMD3 PDIA6 PSMC5 ARF5 ANGPTL1 SEMA3A COPG1 EFTUD2 PRDX6 APOA1 FCN3 SELENOP COPE GBA1 SRM NAMPT POSTN COL6A2 PPIA CA1 SERPINA7 CCNB2 SFPQ GGH AP3D1 PSIP1 EFEMP1 IMPDH2 HEXB CTPS1 PA2G4 VPS13A ALDOB NAPA APOC4 PYGB P4HB CTSF CD109 PFDN4 SRPX FGA MARS1 VNN1 IGFBP3 RPS4X NOP56 RPS12 PRMT5 MYG1 SRRM1 CTSC SSRP1 ITM2B PCBP1 VPS29 IPO7 RPL9 PPA1 AHCY NUCB1 RPL18A PCOLCE YWHAE OAF HAT1 PROC XRCC6 TSKU NARS1 ARGFX AK1 CDH2 NONO SHMT2 EIF2B1 CCT2 CCT8 LAMC1 ACTR1B RBP4 ACLY CHD7 PI16 GPLD1 PDXK PTBP1 EXOSC9 EEF1G VWF DDX39B MRI1 EIF5B PTGDS MTAP PRMT1 ARPC1B CPQ CARD9 NQO1 SERPINF2 HSP90B1 RPS9 FUCA2 CUL4A STIP1 PSMC1 SH3GL1 CAND1 TLN1 FCGR3A TOMM70 PSMD7 DPYSL2 P4HA2 ENO1 HNRNPL ZPR1 RNASE4 EIF3M FARSA RGN VASN TPM3 BLVRB TGFBI AGO3 KLKB1 AEBP1 ACTR2 SAR1A DNAJA1 HABP2 PSAP TCP1 CNDP2 GAPDH UNC45A TRIM28 KPNA4 RPS7 NME1 FCGR3B SDF2L1 ORM1 DSG2 RPS8 DYNC1LI1 HS3ST1 IGFBPL1 C8B PZP CSE1L HS6ST2 LDHA GP1BA UCHL1 SDF2 BAG6 APOM PRG4 WARS1 HNRNPM PRPF8 C1R A2M CTNNA1 PCSK9 SERPINA1 VPS35 PSMD5 SAE1 DKC1 METTL9 HSPA4 PRDX1 PFKP PPT1 NT5E SNRPA1 MMRN2 EIF3B SHBG LDHB AIMP1 FBLN1 CBR1 CP PLOD1 TUFM ATP5F1B LGALS3BP HPX CNDP1 CCT7 NOP58 ITIH3 CFI MAPK1 APOA2 THBS4 G3BP1 COL1A2 B4GAT1 PRDX2 SYNCRIP SERPINF1 HNRNPK CBR3 FIS1 RPS15A MYH9 PABPC1 MMP2 LIPG RNH1 HSPD1 TALDO1 SF3B3 RCC2 USP7 CAPZB STRAP APOF EIF3E SERPINA5 OLA1 UBA6 RPL7A XPO5 CAD SEPTIN9 AFM ELOC APMAP EIF3I CEP126 GCN1 THBS1 PCDHGC3 HINT1 TXN LAMA5 COPB1 ADH5 PSME3 LCAT DHX9 WDR81 ACAA2 GMPPB IARS1 MYH14 C1RL DYNC2H1 CLU APP TOR1B DERA AIMP2 ALDH9A1 ERP44 PFAS XRCC5 PRDX5 CDH13 FLNA B2M SNRPE ARPC3 NAE1 RPS6 PPP1R7 F2 C1QBP NOP2 ACTN4 SEC13 COPA RPL14 COLEC11 ATAD2 COL9A3 TNXB CALML5 SF3B6 CORO1C PSAT1 PLOD2 GLO1 C4BPA LRRC59 PON3 C8A EIF2S1 PIGR RPL5 XPO1 TNPO3 RPS14 PAFAH1B1 FARSB PRCP RPL11 DDB1 HPR BLVRA PARK7 ATRN ANGPTL4 LRP1 EMILIN1 HSPA8 C2 GMPS FSCN1 USO1 RPLP1 CLSTN1 NUTF2 THBS3 DYNC1H1 ORM2 SPOCK1 YWHAG RPS18 SARS1 ITIH1 DNAJC3 NAA15 CTSD ACOT7 COL1A1 BTF3 EIF4A1 PSMD12 PAPSS1 HSPG2 IPO9 C5 VCP DNAJB11 SUGP1 SDF4 MAT2B SNX8 YARS1 C7 HTRA1 CCT5 DNM1L ASNS BGN FREM2 GSN EPRS1 PSMC3 PSMD6 INHBC RANGAP1 CBX3 RAP1GDS1 PRKDC KPNA2 PDIA3 PRKAR2A SERPINA4 RAB1B PSMD1 MYL6 A1BG SEPTIN2 DBH TUBB2B APOL1 H4C1 CFL1 EEF1D PGLYRP2 P4HA1 QSOX1 STC1 SBDS RPL8 LGALS1 VAT1 RPL38 KHSRP DSTN RPL27 SERPINE2 EXOSC2 ISLR APOC3 APOH ATP6V1A SSB NRP1 C9 ALDH16A1 LARS1 SAA1 USP5 HSP90AA1 CCN3 HRG RPS25 RPS5 PSMD14 RPS19 RPLP2 CA2 DKK3 COL6A1 FBL RPA2 TARS1 CD14 GRWD1 RCC1 GSTP1 C6 FCN2 VARS1 IL1RAP SEPTIN11 FLNC SNRPD1 HYOU1 YWHAZ SRI CARS1 CLIC4 RTCB LANCL2 EIF3L RPL28 EIF3D PFKM EEF2 OXSR1 NID1 RPS3A EIF6 NPTX2 SERPING1 CKM FCGBP PLAT SNRNP40 OGN GET3 CHSY3 CDK5RAP2 SND1 ITIH2 LTBP2 YKT6 NIBAN2 RBBP4 SEPTIN7 PHGDH FGB UGDH RPS20 COPZ1 JCHAIN TIMP3 VIM TTR PGD F13B C1QC RPL35A EXTL2 MAN1A1 SERPINA10 RPS11 EIF3F DDX21 PSMC2 F7 PSMD11 AKR7A2 GANAB SERPINA6 CCT4 FN1 CFHR5 QDPR ESD DDX17 PSMD2 LMNA RPS15 NOTCH3 PRPF19 EXOSC4 TPT1 RECQL NCKAP1 GPC1 RPL22 PSMA5 IGFALS ALDOA PFDN6 CPB2 RPL30 COL18A1 PROS1 LUM ASS1 FCHSD1 TKT API5 CPN1 G6PD ADAMTS13 PKM WDR1 PSME2 DDX5 PEPD LBP SCFD1 AGT PRP4K NRXN3 IGFBP6 CHL1 HNRNPR HSPB1
Column: jci-134-177384-s190.xlsx-Conditioned_medium-Unnamed_10

Genes (798): CFHR5 AGRN VPS13A RPS7 EFEMP1 FCGBP RBP4 ORM2 FCN3 VWF C8G AKR7A2 NUTF2 TAGLN2 ATP6AP1 USP14 RAB1B APOC1 TNC FBL ADAMTS13 RCC1 PRDX6 RPS5 SARS1 SAA1 NQO1 RGN NOTCH3 YKT6 RNF123 TALDO1 GSTP1 PLOD3 CRTAP MMRN2 PON1 EEF2 UBA1 PRMT1 IPO5 ESD LIPG CP ALDOA HNRNPC PDXK EIF3K LAMB1 VARS1 DDX39B C5 RPS3 SERPING1 P4HA1 VCAM1 H4C1 SEMA3A CETP ARF4 HSP90AA1 HSPA9 NARS1 PSAP LMNA PLG EIF3F C8A SERPINH1 NT5E XPO1 PGLYRP2 NMT1 BLVRB SNRNP40 PAFAH1B1 VIM GLA SDF2L1 ATIC ANGPTL1 PSMD7 PDIA4 C9 MMP2 FCN2 F9 COPB2 NID1 SCG2 PSMD8 CD109 ATP5F1B PFDN6 TUBB4B CFH GDI2 APOM BGN RPL27 SERPINA1 PSIP1 DSG2 RPS12 LAMA5 PZP VTN OAF NAP1L1 DYNC1H1 CTNNA1 LDHA SEPTIN7 CSE1L ADAMTSL4 CAPNS1 HAT1 CLTC MCM2 CHL1 CDH13 TG PSMD3 PSMD5 RPL13 COLGALT1 HYOU1 FBLN1 DERA CKB PPP1CA GLUL F13A1 EMILIN1 SF3B3 LCAT SERPINA4 APCS PLAT CLIC4 RTCB FKBP4 ARPC1B GP1BA HNRNPU APOE ILK VCP GRHPR YWHAE NCKAP1 KPNB1 GMPS SRPX AK1 YWHAB KPNA4 ATP6AP2 RPL30 ISLR PFN1 HNRNPL TUBB2B RARS1 CAPG NIBAN2 RNH1 DDX5 SNRPD1 LPA CLSTN1 XPOT TNPO1 C4BPA AIMP1 GLRX3 LGALS1 HBD AIMP2 PRPF8 SMC3 PAICS MAP1B PLEK PSMD6 INHBC GARS1 DNAJB11 RPP30 C1QBP THBS1 RECQL SRRM1 PRSS3 RPS23 GPX3 DSTN RTCA COL6A3 PYGB RPL5 HRG FARSB TGFBI THBS2 STC1 CFB RANGAP1 STRAP FETUB GANAB PCBP2 HSPA8 CTSA COL14A1 EIF4A1 MYH9 SEC22B IL1RAP RPS18 SNX8 ACAT2 PSMD2 CCT3 MYH14 ITIH1 PCDHGC3 CTSF PTBP1 WARS1 CPN1 PRDX5 ACAA2 GC GET3 UBA2 HABP2 PRG4 C4A RPL22 METTL9 ORM1 LAMA4 AHCY TTLL12 CRTAC1 APRT ATAD2 NUDT21 LAMTOR4 CAPN2 VASN CAPZA2 HSP90B1 C1QB IGLL1 ARHGAP1 PTGDS ARPC2 PLEC LYPLA2 PROZ IARS1 COL4A2 RPS24 RPS13 PGK1 CDH5 HNRNPR HP PAPSS1 C1QA DDX21 SERPINA6 GART COPG1 TXNL1 PRKAR2A RPA2 DHX15 PCYOX1 SF3B6 EEF1G SBDS AFM AARS1 C7 ILF2 SERPINA10 APOH PFDN4 C8B GFPT1 COL1A1 EIF4E BMP1 RHOA RBBP7 SERPINF1 CARD9 F13B FAM20C S100A11 ITIH3 LDHB ENO1 A1BG ARF5 ALDOB G3BP1 DNAJA1 EXTL2 SH3GL1 MYG1 KARS1 HMGB1 SIL1 ASS1 ALDH16A1 CPB2 NAA15 CDK5RAP2 FARSA HSPA6 PSMD14 NCBP1 LRIG3 RPLP1 PCNA HSPB1 UGDH GRWD1 ARGFX OTUB1 SEPTIN9 RPL21 SEPTIN2 IGFBPL1 ACTN1 RUVBL1 PFN2 TKT DKK3 JCHAIN SH3D19 DDB1 FSTL1 PSMD11 POR APOA4 CCNB2 C6 CA1 KHSRP PGD SND1 SEC31A IPO9 DNM1L CBR3 NHSL1 PSAT1 ABCE1 PSME3 AMBP ACTN4 WDR1 HNRNPAB PSMD12 COPA STIP1 GSN VBP1 RPS19 CAPZA1 SERPINF2 PKM RAN CARS1 PLXDC2 FUCA2 UFL1 FN1 PFKM TCP1 DPYSL2 API5 SERPINA3 SERPINC1 RPS15A PRDX2 RPL13A LAP3 NONO ABCF1 PDIA3 CPN2 EIF3A F12 RPS25 MDH2 COPE APOD SSB PARP1 NEU1 DKC1 PON3 LUM TLN1 PIGR PPT1 ERH HTRA1 SAR1A C1QC IGFBP5 RPS4X APP OLA1 CUL4A RPS2 COLEC11 TOMM70 PLTP IPO7 PSMC2 HIC2 HSPA4 UNC45A OGN KLKB1 APOA1 P3H1 RPL4 OXSR1 TXN ACOT7 MBL2 NAMPT CCT2 MRI1 HSPG2 IMPDH2 ASNS CCT6A TPP2 PCBP1 SEC13 ERP44 CTSB EFTUD2 HSP90AB1 HSPD1 BAG6 PARK7 PPP2R1A SRI MINPP1 LARS1 ATRN HS6ST2 PRP4K CS NRP1 ANGPTL2 LANCL2 ADSL NUP133 CD5L SNRNP200 IGFBP6 COL18A1 APLP2 EIF3H CPQ COL6A1 BLVRA RPL8 FGA RPS11 HNRNPDL XRCC6 YWHAG ACTR1B NACA P4HA2 NOP58 RBBP4 TOR1B SCFD1 NIP7 PRDX1 A2M APOF RPS14 SGTA XRCC5 APOB DPYSL3 SERPINE2 EXOSC9 DYNC1LI1 CAPZB MARS1 PSMC3 GBA1 RAP1GDS1 GAPDH SYNCRIP ZNF766 PAFAH1B2 B4GAT1 PSMC1 SELENOP RPL10A EIF3I SMS MTAP PA2G4 BUB3 SFPQ PFAS RPS20 ARPC3 C4B CKM CPXM1 PPP1R7 AP3D1 BCHE EPRS1 BTD ARHGEF10 CBR1 TUBB3 NANS FERMT3 HS3ST1 DBH PRCP YWHAZ RPL7 DNPH1 XPO5 F2 HINT1 SNRPD2 DARS1 APOA2 THBS3 DHX9 IGFALS EIF3D CLIC1 CBX3 GLO1 TPM3 ATP6V1A CA2 CDH2 SNRPD3 C1S RAB7A RPL11 APOL1 QSOX1 EEF1B2 RPL7A F7 APMAP RPS9 EIF4A3 DNAJC3 SHBG PPA1 VPS29 SKIC8 HPR LTBP2 FREM2 NOP2 CDC42 SHMT2 HNRNPK RUVBL2 CNDP1 QTRT1 CCT4 POSTN HSPH1 RPL14 RACK1 RAB14 EIF3M LGALS3BP CFL1 MATR3 CNDP2 TRIM28 USP7 KNG1 TNXB MAT2A NME1 CARM1 FCGR3A ACTR2 TARS1 SRM DYNC2H1 MTA2 TPT1 PCOLCE F11 ITM2B IGFBP3 ITIH6 PABPC1 HNRNPD COL12A1 PEPD FKBP10 MASP2 F5 P4HB EEF1D PPIA RPS8 RPLP2 TIMP3 SNRPE EIF3B PSME2 THBS4 HBB SPON1 ITIH4 SERPINA5 RPL28 DDX1 C3 FGG TPI1 FSCN1 MASP1 C1R EIF2S1 FGB RPS6 ALDH9A1 NUCB1 EXOSC4 MCM5 YARS1 PHGDH GGH PSMD13 B2M GPLD1 EIF6 MAT2B VPS35 ADK C1RL EIF3E S100A6 EIF3L ACLY HSPA5 COPZ1 PROC PRKDC PROS1 LRG1 HEXB RPL18 QARS1 CHSY3 PRMT5 AHSG RPS15 ELOC PSME1 MICAL2 RAE1 PCSK9 AGO3 LRRC59 RPL12 SERPINA7 NPEPPS GRN PXDN VNN1 ITIH2 PLOD2 F10 YWHAQ G6PD MAN1A1 PRPF19 HPX NCAM1 CCT8 CTSC PVR COL6A2 PFKP NPTX2 TSKU CLU TUFM CD14 ACTR3 RCC2 CCN3 DDX17 PSMC5 ANGPTL4 APOC3 LRP1 CTPS1 RPL6 DCTN2 SNU13 CFD CLEC3B IQGAP1 CCT5 DDX6 PDIA6 CCT7 NRXN3 FLNA TUBB6 SNED1 C2 UGGT1 AGT FLNC USP5 SPARC COL9A3 FIS1 LBP ADH5 SERPIND1 CALR FASN ZPR1 ITPA TTR SDF2 CAND1 ARCN1 CAP1 KPNA2 SEPTIN11 RPS3A PI16 MYL6 RPL35A CTSD COL1A2 GPC1 CORO1C SAE1 EIF5B RPL9 PSMA5 SF3B1 MAPK1 COPB1 TF TRAP1 EIF2B1 FBN2 CFI ACTR1A ECPAS IGFBP2 UCHL1 CTBS RNASE4 SPOCK1 USO1 RPS16 TUBB VAT1 LAMC1 GALE RPL15 RPL18A APOC4 PLOD1 NOP56 PSMD1
Column: jci-134-177384-s190.xlsx-Conditioned_medium-Unnamed_15

Genes (787): HSPA9 RPS5 S100A11 RPS19 SCG2 BTD C1QA PDS5B C1QB APLP2 DDX1 H1-5 PSMD13 VCP HPX COL18A1 CAPZB SERPINA7 IPO5 KPNA2 ERP44 PSAT1 PROZ CS ARCN1 LANCL2 HS3ST1 TXNL1 NUDT21 MARS1 PRKAR2A RPL30 USO1 PTGDS CLSTN1 QARS1 C1R RPS16 SPARC APOH DHX15 SHBG FAM20C GSN LCAT C2 HP1BP3 APOF TUFM ECPAS BUB3 CTPS1 MATR3 CFL1 HSP90AA1 USP14 TUBB2B RPL35A FBN2 NQO1 ACAA2 SEPTIN11 COPB2 OXSR1 CFH SELENOF SMS DSTN CHD7 GLO1 MMRN2 TAGLN2 HNRNPDL RPL27 CKM IGFBPL1 FBLN1 MAP1B SBDS TGFBI PABPC1 ALDOA PSMC3 PCDHGC3 RPS24 API5 CAPG RHOA RPL22 CFHR5 F11 C7 LAMA5 MINPP1 HSPG2 HNRNPM PRG4 HSPA6 POSTN P4HB ADSL TPI1 GPC1 DPYSL2 DDX6 SHMT2 PLTP G6PD PSMC1 CFB ADH5 CCT5 HMGB1 FIS1 RSU1 FLNA MAT2A EXOSC9 TUBB3 RPL18 DDX39B ATIC PSIP1 S100A6 HSPD1 GANAB NCAM1 APOM LDHB RUVBL2 PLEK NIP7 PPIA SCFD1 RPLP2 NUCLEOLIN LPA NOP58 A2M LDHA DYNLT1 PPP1CA AGO3 CARS1 VNN1 SNU13 TALDO1 SNED1 APOA1 SNRPD2 RPL5 ABCF1 DSG2 EMILIN1 FARSB GAPDH RPS23 SELENOP QSOX1 CA1 TUBB4B ACTR3 HINT1 CBR3 CHSY3 FCGR3A CCT7 IARS1 PAICS PRCP TTR F10 COLEC11 GGH TRAP1 DYNC1H1 TPT1 MYH14 DBH C5 SNRPD3 VBP1 IQGAP1 RPL7A PROC CTSF RPS9 COL6A3 HAT1 OAF NUCB1 BDH2 PPP2R1A NONO PLOD3 RPL10A SEC31A EIF3K SEPTIN9 COLGALT1 PFAS RTCA AMBP NID1 COPS4 DKK3 XRCC5 EFEMP1 YWHAQ EIF6 LAMC1 ILK CTSB TMEM161A IPO9 PSMC5 ATP5F1B SERPINE2 GSTP1 ATP6AP1 ISLR TSKU CBR1 CDK5RAP2 PTBP1 FGA P4HA2 PON3 PCBP2 ACTR1B RPL18A RCC1 TNPO1 CRTAP ITM2B CAPZA1 GLRX3 ILF2 MYG1 C1QC RACK1 PI16 SPOCK1 MAN1A1 SARS1 EIF3E PDIA4 NUTF2 ACTR1A SF3B3 PEPD RAB14 RPS12 HNRNPR EEF1B2 IGFBP2 PPP1R7 GMPPB ADK LAMB1 FUCA2 HNRNPK SF3B1 PRPF19 COPE TF CPN1 APOL1 ENO1 LAMTOR4 AHSG RAN KLKB1 AARS1 ACLY PSMD14 CDH13 PKM CETP EIF4A1 LARS1 DNM1L CRTAC1 NPTX2 IGLL1 PLEC FCN2 XPOT LTBP2 HMGB2 OLA1 PSME2 GPLD1 ARPC2 HTRA1 RPS2 APOD MAPK1 CTSC PON1 COL14A1 HNRNPU NOP56 PDIA6 CTSD PLOD1 COL12A1 HSP90AB1 STRAP PDXK GC LGALS3BP UBA2 RAB7A UGDH XPO5 ATP6AP2 RPS3A PFDN5 G3BP1 CDH5 NAMPT C4A MCM2 GMPS SERPINA1 HBD ITIH2 HSPA4 F9 ASS1 PSMD12 DPYSL3 NAA15 ELOC FBL PROS1 PFKM EIF3M EIF3B IGFALS APOE RAP1GDS1 PRDX6 CAPN2 SRRT LAP3 APOA2 LIPG YWHAG C4BPA SEMA3A NAP1L1 YWHAE EIF4A3 MDH2 RPL14 PFDN6 THBS2 PVR RPL8 F7 FERMT2 ASNS UFL1 CNDP1 C4B GRWD1 GLUL GRHPR BLVRB F13B GET3 RPL7 SEC13 RPL11 RAE1 DYNC1LI1 NRP1 CDC42 SERPINA5 RPL6 ADAMTS13 SYNCRIP VWF ANGPTL1 DDX5 C8B ABCE1 CCT2 HIC2 OTUB1 ACTR2 EIF3J APOC4 ARPC1B FGB HP CCT3 SERPINA4 SERPINA3 FCGR3B COL1A2 SERPINA10 ACOT7 IPO7 PPA1 PCBP1 ACTN1 EIF3D UGGT1 SERPINH1 TPM3 RPS18 HSP90B1 RUVBL1 CFD ADAMTSL4 ACAT2 TCP1 PGD TKT APRT DNAJC3 PRDX1 BLVRA WDR77 SERPINF1 IGFBP3 P3H1 COL9A3 CALR TNC RPS11 RPS15A FSTL1 PYGL HEXB MYL6 EIF3A PA2G4 THBS1 VCL NEU1 C3 VIM ZNF766 LAMA4 NME1 SRRM1 RPS8 TIMP3 PSMD2 DNAJB11 SDF2L1 RPL4 EIF2S1 HSPA5 EFTUD2 USP7 FETUB LRP1 AHCY CCT4 RPS20 CFI DHX9 B2M SDF2 A1BG ACTN4 GDI2 SAR1A HRG CTBS RPL13 RBBP7 MASP1 AKR7A2 NRXN3 EEF1D DDB1 PFKL FCN3 LBP SERPINC1 APOB AIMP1 TOR1B TTLL12 UNC45A VTN FKBP10 HSPH1 GART ITPA MTAP PRDX2 AFM CSE1L FN1 EXTL2 CNDP2 CCNB2 PCOLCE VPS35 LMNA NOP2 EEF1G C8G TRIM28 IGFBP6 VARS1 BMP1 PARK7 SAE1 FSCN1 HNRNPL F13A1 COPZ1 PXDN RAB1B DDX17 USP5 PSME1 COL6A1 UBA1 FARSA NIBAN2 FKBP4 RPS25 FASN EIF3L CAPNS1 EPRS1 PSMC2 PZP C6 WARS1 PGLYRP2 EIF3F FLNC THBS3 COPG1 HABP2 SERPIND1 ANGPTL4 PSMD6 DNPH1 HSPA8 FCGBP SNRNP200 CP RPS3 CLIC4 PPT1 ARHGEF10 NANS SFPQ CARD9 ITIH1 NCBP1 STC1 ARF5 RPL38 FAT1 PSMD5 PRDX5 RPS4X GPX3 PSMD11 RTCB CCN3 COL6A2 NARS1 INHBC ATAD2 CTNNA1 TUBB PCNA SNRNP40 GARS1 PIGR F12 AP3D1 RBBP4 RPS6 PRMT5 PSMD3 SNRPD1 AGRN DNAJA1 PFDN4 HNRNPD ARPC3 HYOU1 THBS4 CAPZA2 AIMP2 YARS1 HBB KHSRP KARS1 RARS1 SERPINA6 MMP2 METTL9 SRI PFKP EIF3I SKIC8 RPL28 FREM2 AK1 PYGB RPS13 YKT6 NACA SF3B6 ORM1 RPL15 PCSK9 FGG RANGAP1 CLIC1 CORO1C COPB1 RPA2 ALDH16A1 LRG1 HPR MASP2 CD5L WDR1 PAFAH1B2 C8A CAND1 CHL1 RPL13A RPL21 IGFBP5 PLXDC2 TNXB YWHAZ STIP1 ARGFX IMPDH2 RPS15 KNG1 RPL12 NPEPPS VPS29 VCAM1 F5 DKC1 CPN2 HSPB1 APCS EIF2B1 BCHE PFN2 ANGPTL2 SND1 LRRC59 C1RL MYH9 COL4A2 EEF2 ATRN PHGDH C1S SERPINF2 SRM PLOD2 TLN1 TARS1 RECQL MTA2 CCT6A CLEC3B SSB CAP1 APOC3 CARM1 P4HA1 PSMD1 ETF1 DDX21 CEP126 PRMT1 RNASE4 CD14 RPL9 ZPR1 PSAP ITIH4 KPNB1 AEBP1 SERPING1 XPO1 EXOSC4 VAT1 APMAP TXN IL1RAP PSMD8 NMT1 ITIH3 FERMT3 SNX8 PCYOX1 APOC1 SEPTIN2 COPA RBP4 APOA4 LYPLA2 CCT8 VASN CKB PSME3 PDIA3 RPS7 RGN CLU KPNA4 SH3GL1 RPLP1 CPB2 CTSA ARF4 CLTC SEPTIN7 ALDOB EIF4E C9 YWHAB CA2 APP DARS1 HNRNPAB PGK1 SGTA F2 ESD CUL4A ORM2 MAT2B POR PFN1 PAFAH1B1 XRCC6 SRPX LGALS1 PRPF4 DCTN2 LUM MBL2 PRSS3 RPS14 EIF5B BAG6 NOTCH3 UCHL1 GBA1 HNRNPC COL1A1 SEC22B AGT ERH PRKDC H4C1 DERA PRP4K PSMD7 MRI1 PLG HS6ST2 RNH1 JCHAIN PRPF8 SNRPE TPP2 GRN ATP6V1A GP1BA ALDH9A1
Column: jci-134-177384-s190.xlsx-Conditioned_medium-Unnamed_20

Paper: PMC11473152 (part 1 of 4)
